Paper: PMC2894203
Gene lists read by software from the paper's tables and supplementary files (Rummagene). Names were converted to human gene symbols, whatever the organism studied; row order is not kept.

Column: 1556-276X-5-559.nxml--p
Caption: AAm, NIPA, and doping concentrations of the samples were summarized in Table **1**  Properties and codes of synthesizing semiconducting gelsSample codep1p2p3p4p5p6p7p8
Genes (3): EXOSC9 EXOSC2 EXOSC10
